Gene lists read by software from the paper's tables and supplementary files (Rummagene). Names were converted to human gene symbols, whatever the organism studied; row order is not kept.

Genes (451): INSYN2A, DLG2, PHF10, NRIP2, ZMYM6, BLTP1, CCDC141, CLK1, ANKRD36, KCNIP1, P2RY14, ARID4A, CUX2, SPATA1, LRIT3, ZDHHC17, CA5B, PVRIG, ZNF674, ZNF514, UBQLNL, DOP1A, ZNF292, ZNF224, ALPK1, EPCIP, ABCA10, GART, ZNF862, SYNE1, ZBTB1, FYB2, TMEM266, ZNF337, C7, SAMD3, ZNF354B, RYBP, SRSF5, MPPE1, PRPF39, CASD1, ZNF226, SLC25A53, ITGA10, ZMAT1, ZNF491, RCOR3, GRIA2, RNPC3, TIA1, GRIA1, SENP7, KCNT2, ZNF540, KCNIP2, ZNF354A, SPDYE1, RAB33B, LRRC70, RGPD6, SCN7A, LRRC39, RBM5, PTCH2, C1QTNF7, SREK1IP1, CYFIP2, TRIM52, ARRDC5, PPM1K, CHAD, PLGLB2, GOLGA8B, ZMYM5, LUC7L, PWWP2A, NAALAD2, KANSL1L, TMEM161B, YTHDC1, HSFX2, WSB1, ZNF234, PRPF38B, N4BP2L1, ZNF846, SLC26A7, NOXRED1, B3GAT2, CC2D2B, SLFN14, P2RY12, CEP120, TANK, RIC3, CLNK, GIMAP7, PCBD2, FLACC1, FAXDC2, ZRANB2, OMG, DYNC2I1, ZRSR2, CNOT6L, POLK, TAS2R5, TSGA10, TCEANC, IGIP, C6orf163, DMXL1, LAMTOR3, PHYKPL, CLK4, GOLGA6L10, ZNF776, NFAT5, FRA10AC1, ZC3H7A, ZNF493, DNAJB9, UTRN, ZFP2, CD302, CCDC39, NANOG, CFAP44, BDP1, LYRM9, ASB14, TMEM100, ZNF638, ZNF225, KIF3A, RUNDC3B, SYNPO2, TBX19, RSBN1, TDRD6, PTPRM, PTGIS, MRNIP, TAS2R4, ANKRD12, SLC25A27, GDAP1L1, PPWD1, ATIC, BORCS7, ANKDD1A, MASP2, PCGF3, ABCA9, ABI3BP, ANKAR, ZNF814, PP2D1, CDKL3, CACNB2, CYLD, BTAF1, BTNL9, B3GALT2, AFF3, ABCA5, RUBCN, ZBTB16, FAM13B, LRP2BP, DDX17, BTLA, ZNF250, ZSCAN30, FRYL, NTN5, MSANTD2, GPCPD1, CNOT8, PLCXD3, NLGN3, RBM33, PNPLA7, RBM26, ZNF441, HPX, TXNIP, VAMP2, RSRP1, ZNF346, ZNF700, TAS2R20, EIF4E3, ZNF782, INO80D, ERO1B, BAZ2B, IKZF5, LYSMD3, TTLL3, FNBP4, KCNJ13, ZFP62, GPRASP1, CFAP70, RBM25, SQSTM1, LENG8, OFD1, IMPG1, WDR27, ZNF23, YPEL1, NPHP3, EFCAB13, RWDD3, NME9, ZNF211, USPL1, TRIM23, ITSN2, IL15, IL11RA, ZFP14, CLCN6, MDM4, MPHOSPH8, APOD, ZNF264, ABHD18, ZNF780B, ZNF791, ABCA6, GPR171, TSSK4, B3GAT1, N4BP2L2, FLT3, ZCWPW2, ZNF44, KLRC4, CLEC4F, CARF, METTL14, NAPB, GPBP1, RGS13, MFSD8, MAPK8IP3, PCDHGA6, REC8, PAN3, TYW5, SRSF11, BOD1L1, IKZF1, TXK, ZNF548, RHD, DELE1, ZNF154, CPAMD8, ZNF721, SAP30L, GABBR1, TENT2, SREK1, GPR18, CCDC146, MBNL2, THAP6, NALCN, PLET1, PRRT2, ATRX, LARP7, ZNF841, ZNF506, PTBP2, LRRC37B, ZNF808, INTS6L, CALCOCO1, CCDC30, GAPT, TRMT9B, RNF180, ZNF248, ZNF844, ZNF836, RBM39, SH2B1, FHIP2A, IL18R1, ZC3H6, ZNF449, ZBED5, CTSO, ZNF615, CMYA5, ZNF233, GFRA1, ZNF546, AK9, NTRK3, ZNF805, GCSAM, ULK1, ZNF404, DNAJB14, NPAS3, CARD8, BCLAF3, RS1, SOS1, ARGLU1, COLQ, RCHY1, MAB21L2, FAM107A, PKHD1L1, DORIP1, MYSM1, TAS2R14, ADGRD1, ZNF439, ARID4B, ELF2, CA3, GNRH1, SPDYA, ZNF708, ACVR2A, KHDC4, VWA3A, PNISR, RC3H1, CCDC66, TRAPPC13, PAXBP1, ZNF610, ADSL, MROH7, SIGLEC6, PPAT, CDRT4, KLHDC1, MLANA, BBS12, USP53, NKTR, CLHC1, RUFY3, SLC18A2, DNAJC27, OGN, ZNF429, PUS10, PLPP1, MSTN, ATXN7L1, MBD5, ZFC3H1, SCN11A, ZNF75D, TP53INP1, TESPA1, BDH2, FAM151A, MIER1, ZNF564, RBM43, CENPC, MUSK, IPCEF1, ADGRG2, ZSWIM6, ZNF660, AGAP5, ZNF280D, PLCL1, HDC, SEC31B, ZNF182, CCDC144A, ATG16L1, OGA, AMY2B, TUBA3D, POLI, PIK3R4, CSAD, ABCB1, FAM193B, MOSMO, SPCS3, ATG16L2, C8orf34, CD160, FBXW7, SPDYE8, ZC3H13, RAB11FIP2, ZNF230, CD69, BTBD18, ZNF432, ATG14, CCDC186, PCMTD1, PPIG, CREBRF, ABCA8, AFF1, CIRSR, APBB3, MIER3, RNF146, ING3, DMTF1, TAS2R10, CREBL2, BRWD1, ZNF671, LUC7L3, RGPD3, NUTM2F, TVP23A, ECHDC2, PTAR1, CCDC191, RAPGEF2, MOB1B, CCNT2, NAIP, CELF6, TSSK3, ZNF586, PIKFYVE, ARRDC3, ZNF235, RNF19A, CCNL2, MTMR7, SYTL3, SNED1, RGPD4, OGT, PLA2G12A, PABIR3
Column: CTM2-12-e719-s005.docx-0-Gene_name
Caption: possibly related to tumor metabolism reprogramming (the third enriched pathway) (Figure 2G and Table **S1**)  Supporting Information  Click here for additional data file

Paper: PMC8800482
